Paper: PMC12579231 (part 3 of 4)
Gene lists read by software from the paper's tables and supplementary files (Rummagene). Names were converted to human gene symbols, whatever the organism studied; row order is not kept.

Column: 41467_2025_64622_MOESM4_ESM.xlsx-Our_study_DEG_up-Gene_symbol
Genes (1498): PSMD10, BPNT1, LCN2, SCOC, GPR171, BRWD3, ATP5PF, COX7C, LCORL, MKKS, RPL31, CKLF, DUSP12, AP5M1, HMGB1, PTRH2, EAPP, DGKH, NXT2, MME, QPCT, MNDA, DBI, RLIM, RPL21, DTWD1, THBS4, SELL, RNF141, ZNF117, STXBP5, RRP15, NRBF2, MSMO1, CD302, LIG4, ATP5MK, USP16, EDEM3, BAZ2B, MTBP, CNIH4, ZNF148, MEMO1, POLE4, RBM7, ZNF638, TLR8, S100A8, MILR1, KBTBD3, SENP1, CRISP3, RNF146, ATP6V1G1, B2M, VAMP5, FAM24B, MSRB2, HNRNPC, EIF3E, RHOT1, ATP7A, C8orf33, COMMD6, ARL11, ZNF776, CCNG1, RPGR, GET1, HNRNPH2, SORD, PSMC6, MTERF1, GNG10, SH3GLB1, RPL32, MYL12B, COA1, ERCC8, ZNF552, FBXO38, ZNG1E, ZNF14, TRDMT1, TRIM69, VAMP4, HSD17B13, DDIAS, H2AC7, YTHDF3, KCNA10, HMGB2, SLC9D1, IFIT5, THAP2, ARMH2, EFHC2, AIF1, RPL35, STX8, NPL, CHRNA2, ZBTB41, SLC22A15, EEF1AKMT2, KCNJ2, SLC37A3, YPEL5, RAB1A, TRIQK, ZDHHC13, PARL, HBS1L, RRAGD, SEM1, GORAB, TMEM161B, MSR1, MAB21L3, CTBS, BBS10, TMEM41B, KLRB1, ARPC2, PUS10, S100P, ARL5B, RAB27A, SLC3A1, VCPKMT, SLC9A8, CEBPZOS, CEP19, CCNH, ADGRG3, POT1, RICTOR, HORMAD1, NDUFAF1, NOP58, CCNT2, ZMYM2, FAM76B, FRAT2, AASDH, SFT2D1, GDAP2, TIA1, CCP110, HSPA13, CDC40, SH2D1A, IGBP1, MRPL22, BCL6, SS18L2, RIGI, CEP44, POLK, ARL6IP6, TDP2, CKAP4, AFTPH, PSMD14, CASP4, TAS2R46, HSBP1, SGO2, CAPZA1, RASA2, NIPSNAP3A, FPGT, BROX, CMTM2, FBXO22, UBE2B, VRK1, NDUFAF2, POC1B, TAPBPL, DCLRE1C, UBA3, FEM1C, IL1R2, MMP9, ASPH, CLEC4D, CHMP1B, LYRM2, TRNT1, HSD17B11, KIAA1143, PCMT1, LPCAT2, ROPN1L, RPS29, WDR48, CPEB2, SPAG1, RPS21, CLEC2B, PARP8, CYB5R4, RPL5, CD59, SAMD9L, RAD18, PLSCR1, CD55, COMMD2, PTS, CERT1, MTARC1, METTL14, ATP6V1C1, TFEC, ELP4, NME7, SULT1B1, KAZN, RPS9, CSE1L, TP53I11, INHBE, MYCBP, OLAH, CCDC15, RPS27, MED31, ACSL4, NDUFAF5, HEPHL1, CCDC186, ST3GAL6, COX6A1, TYW5, IFNG, TTK, STARD3NL, POLR3F, GTPBP10, PTRHD1, PPP1CC, RHOB, AK9, THAP5, ZNF281, FGGY, DDX60, MIER3, ANXA3, ING3, COMMD8, EIF3J, TRMT13, MAGOHB, DCAF13, ZFAND6, CENPE, KTI12, DNAJC15, DPM1, ZNF93, ZBTB33, MGAM2, PSMG1, RECQL, TUBE1, TPT1, EEF1A1, SUMO4, MARCHF1, TBPL1, COX7B, PJA2, DEFA4, ANXA1, TNFSF10, ZNF608, SELENOK, ORC3, OGA, ECT2, CD46, UBTD1, NMI, COPS2, RPS12, COPB1, NFIA, C11orf58, CEP295, LIPT1, CHD1, BLTP1, ARPC3, CHCHD5, HYCC2, SF3B6, NDUFB6, SIRPB2, METTL25, LLPH, MIS18BP1, LAMTOR3, ZC3HAV1, PAIP2, DYNC2LI1, CD69, UBE2J1, CNOT7, OLFM4, OMA1, PPP1R12A, SMIM26, TASL, LY96, POC5, BRCA2, MRPS31, COX6C, SEC22B, BTF3L4, ZCCHC10, CEP97, ERGIC2, TIAM2, MRPL50, HDX, NFIL3, TOMM7, LHX1, DPY19L3, SCLT1, RPL24, METTL18, F12, EBLN2, ACAT1, CYLD, GPR65, MYT1, DENND1B, MDH1, UBA6, DNAAF11, BTLA, BORA, RPAP3, ATP6V0E1, ABHD10, SVIP, ANGPT1, PIK3CA, SRP14, TPRKB, KRAS, WTAP, CEBPZ, TAF9B, KLLN, ZNF280D, OTUD4, MARCHF7, GTF3C3, ACTR3, PURB, RPL41, TNFAIP6, GPBP1, ATG12, NT5C2, G2E3, ABITRAM, ZNF438, PLA2G4A, ATOSA, DNAJA1, PACRGL, ATP5MJ, ZBED11, ZNF24, TRAPPC13, PRMT3, KRR1, C9orf72, SNRPG, CFAP54, RPF1, SUMO1, PSMA6, APMAP, NDUFA6, UBXN2B, HMMR, ABHD3, ZFYVE16, HBG2, HNMT, PSMB1, ATP5F1E, PRH1, COX7A2, EED, RESF1, OR52K1, HIGD1A, BEST1, RGS18, TMEM71, RPS15A, TMX3, RIOK2, ELANE, DPY30, JTB, TXN, PDS5B, LRRC72, SLU7, ZNF222, ATG10, TLR1, ATPSCKMT, RABL3, CDK5R1, ME2, TAS2R50, INSC, VPS50, BLZF1, RBP7, ERH, BST1, UBL5, UBLCP1, HPRT1, RPL39, RARS1, DNAJB4, HSPBAP1, AP3S1, OLR1, PHAX, RAB8B, RAB3IP, ALG10B, KATNBL1, ZNF263, MAGOH, CCPG1, STAG1, ING2, CLECL1, TAS2R43, ACTR6, TMEM59, RPL4, PIGB, RB1, UBE2W, ZC3H15, PGAP1, LRRN1, CTDSPL2, RSRC1, CEACAM4, RNF7, TNFSF13B, MRPS22, NDUFS5, LMBRD1, DNAJB9, ATP11B, TSNAX, TTC32, C11orf71, NRG1, FAM227B, CLK4, PSMA3, APIP, NIFK, DYNLT1, ZNF432, DAPP1, NUFIP2, R3HCC1L, NMD3, SARNP, LILRA5, FUT7, TCEAL8, SCO2, PHF5A, MMS22L, CDC26, SLC8A1, CNEP1R1, METTL5, PMAIP1, F5, RAPGEF6, CD36, DNAJC25, MPZL3, POLR1F, ELMOD2, PDHB, CCDC82, C1GALT1, TMEM81, DPH5, SEPTIN5, MGAM, SPTSSA, ZNF350, ABHD13, STX7, ACSS3, SRPK1, SERINC1, CHML, MSX2, BRAF, HMGCR, PKN2, CHMP2B, IL1R1, ARHGAP11A, ORMDL1, RBM27, ZDHHC17, COX7A2L, EVI2B, EIF5A2, PROK2, PGM3, KRTAP15-1, ALG6, TYW3, TMEM167A, ST8SIA4, AVIL, TSPAN2, MRPL32, RPA3, POLB, KCNJ15, NDUFB3, FXR1, TP53INP1, GLCE, APH1B, PABPN1L, MICU2, RAB19, MRPL33, TMBIM4, ENY2, SLC25A20, EID1, COX15, CA4, PARP11, MTX2, RPL35A, USP53, STAP1, SMNDC1, WASHC4, TAS2R14, UFC1, PPP3R1, SRBD1, SLC5A9, LMO4, VRK2, MOSPD2, NME8, TXNDC17, PM20D1, SLC22A1, ZMAT1, TVP23B, PTBP2, SNX4, TXNL1, IFT88, ADH5, COPS4, ZNF480, HPD, RLF, MRPL47, CARD16, PTPRO, TMTC3, H3-5, FBXL5, MBP, TMA7, SWT1, GDAP1, NQO2, ARLN, ARHGAP15, GPR141, TRMT10C, YIPF4, FAU, STK3, ATG5, TMEM140, EIF4E, TXNDC9, DCUN1D5, FBXO8, GMPR, U2SURP, B3GAT1, SNX2, RP2, MRPS33, LPAR6, DECR1, RPS20, BIRC2, SUPT3H, FAM204A, OSER1, MRPL30, BRCA1, ATP5PO, RPS13, CUTC, CSGALNACT2, PGM2, PRDM5, PNPLA8, TUG1, CDK1, ITGA1, RAP1A, NECAB2, RPS3A, ADPRM, CIAO2A, SEC62, CYSTM1, TWF1, ABHD5, BPI, IQCB1, SYF2, C1D, SAMD8, MRPL3, TMEM256, STK17A, MAP9, ZSCAN16, HINT1, KRCC1, GYG1, FBXO4, NSMCE2, KIAA0825, ZCCHC7, BORCS7, BEND7, ZNF888, UGP2, RAMP3, LXN, XRN1, BIRC3, RPS18, DHRS9, BBIP1, TAF7, OSBPL9, TAF1D, ZNF267, TNFSF14, FAM124B, ATRX, SNRPB2, ZNF484, SNRPD1, MCEMP1, H1-4, PRCD, PVALB, SLC26A8, ZNF845, LETM2, LUC7L3, DNAJC3, EIF1AY, FBXO30, UQCRB, ZNF483, STARD5, TBC1D32, MRPL40, MKLN1, GALNT3, EMC2, KTN1, PHIP, G0S2, C1GALT1C1, RPLP0, VPS8, PTEN, SUZ12, SYNCRIP, DYNC1I2, BBS7, S100A9, CHUK, PLRG1, CHMP5, VAMP7, BRIX1, ZBTB20, DLD, ZFAND1, RTKN2, THAP6, PGGT1B, PAK1IP1, TGFBR1, NUP37, ODR4, NACC1, GSKIP, TGFA, UFL1, PPP2R3C, ALPK1, FEZ2, SP3, FKBP9, MYL6, PPBP, MINDY3, CSTA, LYSMD3, SDCCAG8, C8orf88, VPS26A, IGSF6, LYPLAL1, METTL4, ZWILCH, IFITM1, LRRK2, RCHY1, PGLYRP1, DEFA1B, TBC1D8B, TBL1XR1, ESF1, TIPRL, COPS9, TIMM8B, ZBED5, CISD1, SERPINB10, RB1CC1, ZNF813, RAB33B, ETFDH, LBR, PIAS2, TUBA1A, TAX1BP1, CEP135, ARL6IP1, CDON, NABP1, SLC11A1, DGAT2, SNRNP48, DDIT3, EAF2, NF1, PPP2CA, AQP9, TADA1, AZI2, CASP3, FNIP1, PPP2R2A, SCFD1, CWC15, EVI2A, ARL3, SYNPR, CYP4F3, RGS2, GTF2A2, KYAT3, KIF2A, DCAF4L1, CCDC28A, HACD4, PYROXD1, SHLD3, HENMT1, TNFRSF10B, EXOC1, TMEM106B, FAS, DHRS7B, FCAR, DIS3, ITM2A, PTAR1, ETFRF1, HTATIP2, NAMPT, ZNF791, ABCD2, IFT20, SIGLEC5, EXOC6, PUS7L, PUS3, RUBCNL, ORM1, TNPO1, OTUD6B, TBC1D15, GNG5, MED7, LRRC40, SMARCD3, POMP, FAM8A1, GK, CTSS, RBBP8, ZNF680, C2orf76, CDC42EP3, CEP162, LYSET, DCP2, WASHC3, COXFA4, WNT9B, AGTPBP1, EFCAB12, ATAD1, CAMP, GTF2F2, H2AZ1, AP1S2, ARV1, FHIP2A, BLOC1S2, RPL6, BARD1, HERC3, REPS2, PPA1, BTBD8, RNF149, SSR3, PIGBOS1, PTGS2, HMGA2, RPL11, ANKRD22, BAZ1A, ARG1, MXD3, MAD2L1, RPS27A, ALG2, USP15, WBP4, KIF20B, IL18, CDA, CFH, CEP20, DAPK2, SOCS4, SUPT20H, MRPL48, ZG16B, LIN7A, COQ10B, MZT1, DDX60L, RBMX2, MTF2, BTBD10, GPCPD1, DCTN6, STK38L, WDFY3, SNRPF, CCDC59, LTN1, SLC22A4, RPS24, TMEM135, TXNDC16, PTPRC, NUDCD1, SHOC2, TRABD, ANP32E, MRPL15, MAP2K6, RILPL1, RPS8, GIMAP2, CTNNA1, PRKACB, ZNF322, METRNL, IFIT1, TYMP, RNF2, CC2D2B, LYST, IL18R1, CR1, TLR4, HSDL2, TCN1, NAT1, CDC5L, CAST, TRIP4, ZBTB37, CWC27, DHRSX, HECW2, SLC36A4, WDR5B, XRCC4, CNN2, INTS6, SAMD5, RPL30, ARPC5, ZNF644, RAB2A, ST20-MTHFS, ZNF254, ZNG1F, RPRD1A, IFI6, LIPN, SKAP2, GCA, VTA1, HSPA14, ZRANB2, IFT25, IER3IP1, HAT1, ATP5PB, GAPT, IFRD1, IFNGR1, CCDC152, RAB18, MOB4, RGS17, IFITM2, ZNF470-DT, GLT1D1, STRN, RPS11, IFI16, OLA1, METTL2A, C6orf163, ZNG1A, TMED2, IVNS1ABP, CUL4B, FAM151B, ZNF32, RTN3, ARRDC3, SELENOF, STEAP4, SNTG1, ZNF22, RNF151, PPP4R2, TRIAP1, ASNSD1, PPP4R1, DEFA1, VAPA, CDC73, EFCAB7, PEX2, OTX1, PIGK, ZCRB1, HBP1, FOXN2, MMP25, TRAF3IP3, ZNG1B, STAG2, TAF1B, CDCA2, ORC4, MPZ, LSM3, MAP2K4, CDC37L1, C3orf62, POLR2M, SCRN3, CDADC1, XRCC5, GPATCH2, TMEM260, CHRNB2, FERRY3, HSP90AA1, VMP1, PIK3C3, RPS6, MTREX, SGCB, IMMP1L, MRPS18C, PCMTD1, ZNF226, RRM2B, NBN, TNFRSF9, CEACAM8, UQCRQ, AIM2, GMFG, PHF20L1, HEBP2, CLN5, ORM2, ATF2, GPR160, CREB5, RORA, MFN1, FMR1, GFM2, CEP63, RGL3, SATB1, CLEC6A, CCDC126, RPS7, LSMEM1, UPF2, ZNF140, MRPL17, RPL9, LEMD3, PDCD6IP, C21orf91, UQCRH, RGL4, ABCA13, SLC44A1, P4HA1, MBOAT2, TBK1, LAMP2, RPL26L1, ACAA2, GPR174, P2RY13, ANKRD12, PLEKHA3, CAPZA2, PADI4, NGDN, RPL7, SLC10A7, MORC3, TMEM168, FGD4, SPDYE3, RPL13A, EPM2AIP1, ANKRD49, TANK, SNX16, PPIL4, POU5F2, IRAG2, SMCHD1, LAMTOR5, TOPORS, BCL2A1, EGLN3, RPL27A, REM2, SELENOT, ARID4A, CMTM6, CWC22, ANAPC10, TRAT1, DNTTIP2, VPS29, RNASE3, C6orf62, SLC35F1, RNF13, ACTR10, PSMC2, OSGIN2, MOCS2, STXBP4, DCUN1D1, CDK14, TLR6, PRPF18, SLC25A36, RPS14, COQ5, MRPL1, ZMPSTE24, PHTF2, GLRX, ORC5, RCN2, CATSPERB, EYS, RNFT1, S100A12, STAM2, NUDT12, LSM1, RPSA, CLDN9, SENP7, PIN4, TAS2R39, SUB1, RELCH, UFSP2, MTMR6, NKAPD1, ATG4C, ARPP19, LRIF1, CPT1A, FRA10AC1, NDUFA5, ZNF780A, BNIP2, PCNP, STXBP3, SNRPE, SMIM20, SLF1, KRIT1, TBC1D23, SRGN, TBC1D7, ACOT13, SLC35A4, STAU2, PNISR, STAT5B, RARS2, NT5C3A, OBI1, COG6, DRAM1, RFX3, CPA6, DEK, ZBP1, GNAI3, SRP72, GLIPR1, CLEC4A, TRMT10A, SKIL, CHD9, GPR155, LYRM1, PTPN22, COPS8, CLDND1, METAP2, SKA2, SSX2IP, SLC38A6, EIF2AK2, CCDC43, CHIC1, MYNN, PPIP5K2, INSIG2, RWDD1, IDI1, RPL34, CALM2, OMG, PLK4, TTC33, TRIM2, TPMT, CLIC1, MBD5, NDUFA1, CD52, SASS6, BDH2, DERL2, GUCY2C, C3orf38, DEFB130A, SLITRK4, ZUP1, EPB41L5, HSPA6, MIER1, ECHDC1, MSRB1, PICALM, ATP5F1C, PPP1CB, TDRD7, CWF19L2, CEACAM3, TRIM13, CREBRF, HPF1, CMC1, ZNF426, MGST1, ZNF613, ZNF277, CITED4, GTF2B, TXNDC12, ZDHHC21, SLC2A3, DDX50, ZNF33A, CEP152, IFI44L, CLEC7A, SNX13, TMCO1, ZGRF1, CCDC34, ZNF816, DDX3Y, MANSC1, GALNT1, MED21, TLR10, IKBIP, CRIPT, NICOL1, ATP8A1, DNAJB14, VPREB1, ALOX5AP, ARHGAP5, MRPL13, NOP10, MAP3K13, KPNA5, TTC14, ST6GALNAC3, GPR18, JAK2, ARL14EP, LMTK1, B3GALT9, YAF2, CNIH1, CRBN, IL18RAP, EIF2A, ENTPD1, CD48, NAPG, GNPDA2, TOP2A, CHURC1, NDC80, KANSL1L, AMN1, VBP1, WDR89, DNAAF6, BCAS2, FAR2, PDK4, MXD1, FAR1, COMMD10, NDUFS4, ABCA1, FAM91A1, BLTP3B, GNB4, ADAM10, MOSPD1, PPP3CB, MMP8, CAB39L, RBIS, RPS25, CDK7, BMX, SLC49A4, PIP4P2, MSTO1, ZBTB6, DENR, ADAM9, ELF2, RTRAF, RNASE2, TENM1, ATP6V1D, SDCBP, IFIT3, BLOC1S5, VNN2, TAF13, TMX1, SAMD9, CHCHD1, RPL27, MMADHC, ARL15, EXOC5, RRAGC, NDUFAF7, TMEM242, NOC3L, DTD2, DPH3, SEPTIN7, LMNB1, FANCB, MCTP1, H4C4, JKAMP, RNPC3, FGL2, POLR2K, CD58, SAT1, HAL, GSTO1, UTP6, STK17B, SMIM30, GIN1, MRPL39, DHX40, SP140, RPS5, ZNF559, P4HA2, MCTP2, RO60, RBM12B, TMEM126A, PPWD1, ITGB3BP, RMP24, BLOC1S6, FSD1L, C4orf33, GPSM2, PPIG, FRG1, SLC30A6, TMEM167B, CCDC25, NTNG2, TMEM45B, RSL24D1, SNRNP27, ARHGAP24, GPN3, ASAH1, KBTBD8, CGRRF1, DYNLT3, SRSF1, DCPH1, CCDC112, ZNF678, WDR35, SPOPL, ATG3, UFM1, SLC35A1, BTNL8, QTMAN, LSM5, ATP8B4, DEGS1, EIF4E3, ERV3-1, N4BP2L2, EEF1B2, GZMA, IPO11, TMEM88, CDKN3, RPL22L1, KIN, TMEM126B, ARFIP1, ACSL1, GOLPH3L, SAMTOR, ZNF230, MYBPC3, INHBB, MBIP, TPST1, CEPT1, CHMP3, PPM1B, IPMK, RIT1, B3GALT2, SETD9, ANAPC13, NRDC, PSMA4, PDK3, PIBF1, TRAPPC6B, KDM7A, TUT7, RPL37, SNX6, APOBEC3A, WDFY1, KIF27, ANGPTL3, SREK1IP1, SNRPD2, DOCK4, RPL23, SFR1, CLEC4E, GMFB, MRPL51, HP, NSA2, PDCD10, RMDN2, IFI44, CCNDBP1, BRIP1, CASP1, RALGPS2, TATDN1, PLSCR2, BLVRA, SRP9, LARP7, SLCO4C1, OSTC, RANBP6, TRIM23, GPR19, GABARAPL1, SVBP, MC2R, FASN, SDHAF3, TMED7, PAPOLA, SAMSN1

Column: 41467_2025_64622_MOESM4_ESM.xlsx-Our_study_DEG_down-Gene_ID
Genes (1434): GTF2I, UBE2O, DYNC1H1, HIVEP3, PDZD4, GTPBP6, MYLK, TTC38, LAMA5, DBP, TRIM46, ATXN7L2, GRWD1, HLA-DOA, IDUA, SMARCA4, OR2W3, ZSWIM4, SHC2, LAS1L, BICDL1, NFIX, LYPD2, RAB11FIP5, NLRC3, LARP1, CARMIL2, DHX37, ACHE, CCDC120, PTK2, CARNS1, PRPF19, CDK2, CMIP, IGSF9B, WDR46, SHANK1, GNAO1, SEC14L4, SFMBT2, CCDC134, RFX1, SMPD4, EPHB6, CTSW, NCOR2, KANSL3, CNTROB, ADIPOR1, TUBG2, SCAF1, SLC4A8, ATP1A1, SFRP2, IL21R, IL3RA, ARID1A, PLVAP, SSRP1, DHODH, APBB1, PRRC2B, ITGA10, GAS6, LRRC56, KCNA6, ZC3H18, SF3A1, NELFA, CAD, IGSF8, EPN2, LUZP1, PROSER2, ACTN4, TEX2, SLC25A39, NUP62, SACK1H, RYR3, SPN, FOXJ2, BAHCC1, PLBD2, CNTNAP1, DERL3, TSPOAP1, C3, ZFTA, SELENBP1, NEURL4, PTBP1, RCC2, QPCTL, PCSK1N, ZMIZ2, SIGLEC6, SPTAN1, PHLDB1, SEZ6L, HIPK2, RBM19, PRXL2A, MSN, WDR27, ITPKB, PLCG1, EPB41, PRDM11, CSF1R, ZNF385A, TOP1MT, SRCAP, KMT2A, PC, UNK, PNMT, KLC2, FGFR2, SEPTIN9, SLC2A11, ACVR2B, S1PR5, ZFP36L2, ZSWIM9, PRAG1, MFGE8, RET, PDCD11, LMNA, MROH7, OAF, TULP3, KRI1, ITSN1, TULP4, PRMT7, TP53, STARD9, RANBP10, IL11RA, RNFT2, FLNA, CTSF, SETD1A, ODAD4, DHRS3, SCRN1, ARL4C, MCM3, ENTREP3, PNPLA7, TRIO, ADCY7, TTYH2, UBR4, ADA2, ZNF609, RAB20, PLCH2, DNM1, GCN1, BLTP3A, SLC41A1, MTCL2, AHCYL2, KSR1, SERPINE1, ACER2, CTSB, CD247, PYGB, RPAP1, DOT1L, MGAT5, ADAMTSL5, RAB3IL1, DNAH1, GSTM5, SARS2, IFFO2, B4GAT1, OSBPL7, SLX4, EHMT2, EPAS1, MADD, GGT7, C1orf198, LTK, ZNF70, ATP2B4, DGKA, ANKRD55, ATP2A2, FASN, SIPA1L3, CDAN1, PRRC2A, EIF4A1, CIC, UCKL1, GBF1, SLC7A5, ASPSCR1, SDC3, NDUFV1, TESC, CAMSAP1, MTSS1, NAB2, ARVCF, ASNS, KLF1, PYROXD2, RASGRF1, DNAI2, PKD1, COL4A4, APP, TRAP1, CNNM4, LIG1, ARHGAP35, ANKS1A, DDX51, SACK1A, CRTC1, ZBTB39, PTPRS, ABCA3, HGH1, RUNX3, LCNL1, SPTBN5, VIPR1, HUWE1, TTN, GFI1, CREBBP, ABL1, ST6GALNAC4, TRAPPC10, PPP5C, TJP3, HDLBP, ADGRG5, NPTXR, DHX38, PRSS27, GDPD5, USP5, CCDC102A, SLC7A1, ENG, AKAP1, SLC38A7, DCTN1, DDR1, GPR135, EHD3, BMP1, IPO13, TTC7A, NSD2, DHCR7, SHMT1, GSTM2, FAXDC2, CHERP, MIDEAS, PLOD3, ENOSF1, SPPL2B, HNRNPUL1, LZTS2, PIGL, CENPO, PLD4, EPHX2, PPP1R16B, MUC20, ITM2C, BDH1, GUCA1B, ABTB3, MORC2, DPH2, MPPED2, MYH3, HK1, LRRC8A, FOXO3B, NOL9, BCL11B, PDGFB, YBX3, NCALD, ATN1, BCR, FBXW8, ZNF367, ZMIZ1, MOGS, MAP1A, PPP6R1, SRC, H3C10, FHL1, HEG1, WDR5, OGDH, IFRD2, NOMO2, CD4, DPH1, FRMPD3, SLC12A7, CNOT12, CISH, PPP1R13L, PEAR1, CYTH3, CDK18, FOSB, GLG1, MCF2L, SLC37A2, NPHP4, EPPK1, TRAM2, CDC42BPG, SYNGR3, PTGS1, SMAD7, ZC3H7B, ABCF1, ENO2, ZNF512B, GIT1, PRRT2, SYVN1, SLC22A23, CA2, HIP1R, NCS1, TRIM10, KCNK13, NR1D1, DNMT1, ZMYM3, DHX30, ACLY, EIF4G1, AMIGO1, CHD6, CACTIN, ZNF366, IFT172, IKZF1, MYH9, EPHA2, GALNT2, HDGF, NFATC2, POLD1, TBC1D9, AGAP1, CDK10, GMPR, NOC2L, MLLT6, ELAC2, XPO5, SUN2, TBX21, DOCK3, POMGNT2, TMEM164, TCAF1, SMC1A, BCL9, DAB2IP, GRAMD4, ITPR3, U2AF2, PRELID3A, MRC2, ADAM15, CACNG6, DPP3, WDR81, TNXB, H1-0, TDRKH, ABI3, NHSL3, JMJD7, SIK2, LRP1, FLT4, NLRP7, NUP188, URB1, TTC24, FCMR, FMNL3, AFAP1, PLEKHB1, ALDH5A1, PRR12, HAUS5, MTA2, POLR3E, SEC31B, DTX3, GP6, FSCN1, CD5, SLC6A9, ALAS2, DNAJC6, PHC1, ATXN2L, HTT, PIP4K2B, MATK, RNF44, PIP5K1C, IL5RA, GTPBP3, PLEKHG2, MLXIP, SDK2, WWC2, SPNS1, RNF157, SH3BP4, NPIPB4, DNAJB2, SEC16A, TOB2, HYOU1, NF2, HSP90AB1, TPP1, DNAAF5, CABLES2, DDIT4, TMEM63B, TECTA, NAV1, MTCL1, CIZ1, MRAS, ST6GAL1, DDX54, TRRAP, ANKS6, TUBB1, MIMS2, SLC39A11, FOXK1, RUSC1, RAB15, FGFRL1, COL6A1, ISM1, ATP8B2, PFAS, CORO6, ALOX15, FANCG, GNAS, MDC1, NCOA6, CTNS, TCF3, SLC16A11, NIBAN2, TNFRSF25, FLT1, HS6ST1, POLE, LONP1, AGBL2, MDN1, PPM1J, TTC16, SFXN2, RPS6KA2, MYO1C, PTGIR, ABCC10, POLR3H, LRP5, SYNJ2, KLHDC4, SV2A, PALD1, TMOD1, TRIM28, RTEL1, MAP3K12, GOLIM4, FYCO1, TAL1, TTYH3, DAB2, PBX4, SLC25A43, TSPAN5, AP1B1, SIGLEC10, SOX13, DNHD1, CHD5, CCDC9B, ABCF3, P2RX5, HYAL1, BSN, RTL6, NOP9, ANK1, ANKLE1, IFNLR1, AXIN2, HDAC6, HSPG2, SLC12A3, PLXNB1, DUS3L, RIPOR3, IQSEC2, PAN2, NPTX1, LTB4R2, PHRF1, KCNA3, ITGB2, CAPN5, DUSP5, CYP2S1, GNA12, BAIAP3, SCRIB, ZDHHC9, BAG3, TBC1D22B, CACNG8, S1PR1, KCNC3, AGAP6, POLR2A, MTOR, SNED1, UCK2, RRP1B, ADGRL1, PLXNA3, CLSTN1, NPIPB5, KHSRP, LTBP3, SNPH, TNS3, FGF22, MYC, CDC25B, CACNB3, GPATCH8, ADCY3, PEX5, PLEKHG5, ESYT1, ANKS3, SNCA, CHST7, TRIM58, KIF13B, SORBS3, BACH2, YLPM1, KLF13, PACS2, GLRX5, SOX12, CEL, EVA1C, NRBP2, RASA3, IRS1, FPGS, KMT2D, RNF10, MEGF8, CLIC3, SLC5A5, CHST14, DPYSL2, CRAT, XK, NBPF1, ANKRD52, CD81, ADAMTS10, AKAP12, NUMA1, RNF207, GPR68, ATP13A2, RHOBTB2, MAN2B1, RPA1, GPR162, GIPR, TAF4, SCNN1D, POMT1, KDM1A, PRSS22, TECPR1, ADARB1, DIAPH1, CEP85, WHRN, ABCB8, SSBP3, IRAK2, NPRL3, ZNF598, TSHZ1, SLC1A5, MGAT3, LMNB2, CD74, INCENP, SH3TC1, C16orf96, ENO1, C2orf92, CDIP1, ARMCX2, QSOX2, SLC17A9, PDXP, ESYT2, LILRA4, CLUH, ZAP70, FNDC11, MTHFD1L, MFHAS1, CUL9, GABBR1, TSC22D1, DPAGT1, B3GNT7, HACL2, TLCD2, OSBP2, WNT10B, DCHS1, GATA2, LARGE2, ERCC2, APBA2, SLC22A17, TSPAN4, AARS2, PCDHGC3, ZNF629, ADAMTS13, TXNRD2, AQP1, APBA1, FURIN, TNFRSF21, SHE, VASH1, MS4A4E, LILRB1, PRKCH, SUPT5H, SLC27A4, RNF123, DLX4, CUL4A, FKBP4, SBK1, ALDOC, GIMAP8, RBM14-RBM4, SNRNP200, GCDH, EGR1, HHAT, PRSS33, ASIC3, RDH13, OSBPL5, SCARB1, DAG1, MARS2, EME2, ZFPM1, AEBP1, SPEG, VWF, ITGB8, MINK1, FEM1A, SH2B3, FBXO7, SREBF1, SMARCC2, LGALS12, SACK1F, TMEM25, EEIG1, SH3TC2, P2RY8, PTGDR2, NLGN2, ARHGAP32, PPIL2, TRIM65, DNAJC11, SH3PXD2B, CARD11, FOXRED2, ZCCHC24, CHPF, NAGPA, PACC1, IVD, IGF2BP2, SLC2A1, CD101, NCKIPSD, SYMPK, TENT4A, KEL, YJEFN3, NOXA1, ARHGAP21, MAGEE1, CROCC, CCR7, TRERF1, MARCHF8, AMN, PRR5L, KRABD3, DQX1, GPRASP1, ADAMTS1, L3MBTL1, VAV2, MPRIP, LRP8, BBS1, TMEM201, SERPINF1, VWCE, ZNF696, SYNE3, PRDX2, SMPD3, HSPA5, BCL2L1, CELF3, HID1, GID4, EZR, AFMID, CNKSR1, D2HGDH, GNB3, PAK4, SIN3B, RASGRF2, AP2A1, DIP2A, TRAK1, LRIG1, SLC45A3, NCR3LG1, SUN1, MAN1C1, TMEM94, STARD8, NID1, SLC25A22, TRPV2, SHISA7, PHF2, ANXA6, JMJD7-PLA2G4B, KCNH2, EDC4, ZBTB16, ZNF783, BRD1, RALGDS, IRF4, PRNP, SREBF2, LEF1, PITPNM2, ADGRA2, BMP6, ANO8, MCM2, HMOX1, CELSR3, TELO2, CACNA1H, SPARC, ASIC1, SKI, DOCK9, RPTOR, IKZF4, ALS2CL, SUFU, ALDH16A1, ZNF76, SUGP2, CCAR2, ADGRB2, SLC4A3, COMT, EXOC3L2, NRCAM, SALL2, SPOCK2, DPM2, XYLT1, FRMD4A, CELSR2, PPM1N, POFUT1, CKB, CLCN7, PFKL, TIMELESS, CEP131, HNRNPA0, PITRM1, KCNK10, UAP1L1, SPNS3, ZNF469, MRNIP, SEMA4F, PDGFA, MYBBP1A, PFKP, SLC25A23, COL5A1, FECH, SLC7A8, CAPN3, ODF2, DEGS2, TSPAN18, SH2D3A, PARD3, SNX15, SNX29, SLC44A4, EARS2, RAB44, GATA3, LOC102724023, ECM1, GRINA, RIN2, CALR, ANGEL1, FZD5, ARHGEF12, ASAP2, DSP, NOMO1, UBAP2L, ACSS1, DAPK1, MPIG6B, COL8A2, KCTD19, FBLN2, GAL3ST4, RRS1, MEN1, PIK3C2B, CHST12, GPI, GPR63, BCL9L, ARHGAP6, IBA57, PLEKHA7, PACSIN1, ARMCX4, SLC4A1, GALNT6, WDR90, POU6F1, GSE1, HAUS7, PER2, ALOX15B, CACNA1I, CAVIN2, ILF3, DGCR8, SAMD10, MAP3K9, JADE2, RAVER1, MYCL, CLCN2, ATP13A1, ARHGAP33, MFSD2A, TGM2, PPP1R26, PDIA5, ABCC3, TXLNA, RRBP1, GSN, EBF4, PTPN23, ADGRD1, TSC2, ALOX12, ADORA2A, DNAJA4, CTU2, URB2, RTN1, PIM1, CCDC154, LETM1, SAXO4, NCAPD2, HYPK, ELK1, IL40, MTSS2, MYO18A, PLXND1, TENT5C, KCNC4, POM121C, KLHL26, PRF1, PLXNB2, GFUS, C4A, ACACB, PARP1, RSAD1, PVR, P2RY2, IRF8, JUP, ITGA3, HAS3, ZNRF3, DLG5, NFILZ, ABCC1, CCDC86, MED12, MLC1, STEAP3, KIFC3, INF2, DAGLA, SCART1, ZNF318, PCED1B, AARS1, WDR6, ZNF584, NFATC1, HEMK1, EEF2K, ZBED3, GALNT12, N4BP3, RCCD1, FITM2, EMILIN2, GRM2, CS, ADAMTS4, ZNF142, CRTC3, NPIPB12, ARHGEF37, GSTM4, EPB42, VARS1, PPAN, AUTS2, BICRA, RILP, USP54, POLRMT, PRDM15, TPM2, NOL6, ELAVL1, L3MBTL2, ZDHHC11, AP3D1, SELENON, SPON2, SLC25A35, ADCY9, EHMT1, SYNGAP1, EVPL, TKFC, KLHL29, HS3ST3A1, DNASE1L3, PIK3IP1, AP2A2, CES4A, GANAB, CRAMP1, OBSCN, ZC3H4, PLXNA1, KYAT1, ITGB7, BCAR3, TMEM8B, DHCR24, HERC2, EXOSC10, ABHD15, PTCH1, TMEM109, WDR4, STKLD1, WFS1, TAF6, GAS2L1, AHNAK, TFR2, LDLRAP1, SLC6A8, DSCAML1, EIF3B, TLN1, THOP1, MAP2K1, PALM2AKAP2, C20orf203, RANGAP1, MROH1, OCLN, KIAA1671, PTPRF, CNPPD1, HECTD4, SP2, WBP11, ASPNAT, CPSF1, SLC38A10, S1PR2, STK36, SCAMP5, PTPN9, MXI1, TLE2, BRPF1, KANK3, MSTO1, ALDH4A1, SPIB, CERCAM, SUPT6H, SIAH2, LRFN3, STIP1, ZCCHC14, RIPOR1, UCP2, TPBG, MFSD12, LENG8, SLC5A6, EFTUD2, GPA33, HCFC1, LDLR, NAGA, OVGP1, GPR146, TONSL, ETS1, SLC6A19, SMAD3, ZNF618, REXO1, TMPRSS13, FXYD2, GTF3C1, GATA1, RAD23A, INPP5E, CD6, CUX2, AZIN2, FAM117A, GALT, ERBB2, LGMN, EP400, AHDC1, BCL2, PCYOX1L, LSS, TMEM214, PER3, ZNF831, ZBTB40, ZFYVE28, MSH5, PRRT1, PAX5, YARS1, NOLC1, NCDN, ZNF74, SRP68, GFRA2, KIF16B, TRIP10, LLGL1, SFI1, ARRB1, GPSM1, XRCC6, LBH, EFNB1, ATAD3B, MRM1, MAF1, RIMS3, ACO2, TRIB2, CDH24, VARS2, MICAL3, TMC6, ZDHHC11B, LAT, CARD9, KRT1, CCDC88C, CAPN15, RGCC, KLC3, KMT2B, TNS1, SCNN1A, RNH1, PLEKHG4, PCNX3, AFF3, SRRM2, ERFL, FBRSL1, BAHD1, FGD2, SPTA1, SLC29A2, CYB5R5, RAI1, FADS1, KIRREL3, GOLGA8A, FHIP2B, TMCC2, PRPF8, TIFAB, NUP93, TCOF1, KANK2, PABPC4, PIEZO1, MKRN1, VEGFB, TPCN1, MEIS1, MARCHF9, AKR7L, HPS1, UBQLN4, TRABD2A, MED24, FTSJ1, FAM78A, CYFIP1, SPTB, VMAC, B4GALNT4, TMEM120B, ZNF236, NPR2, PDLIM1, PI4KA, CXCR3, PRXL2B, DMTN, POLL, SLC35F3, ZBTB4, MAP4, MC1R, PRKCA, C13orf46, PSMF1, ALAD, PTK7, BAG6, SEMA4C, SAP130, TLE1, CDC42BPB, MAGED1, HIC1, NOP14, KLF9, ANKH, TRAF4, BACE1, RAB11FIP3, USP11, LTBP4, PRSS53, PELP1, IFT54, PPRC1, CREB3L2, TET3, BCOR, CXXC5, CTTN, PER1, PDIA4, PIK3R6, CYB561A3, PRX, GOLGA3, POLG, C1orf116, CYP46A1, AGAP3, CRB3, PANX1, IL2RB, PLEC, RHEX, BLTP2, AJM1, NUP210, ASCC2, COLQ, STX1A, CEP72, NCR3, E2F2, BSG, CKAP5, TRPM5, MFSD2B, ITPRIPL1, RBMS2, DDB1, CARM1, FOXP4, TEF, DOHH, CX3CR1, GEMIN4, BHLHE40, ZNF532, PDE4A, P3H3, MARVELD1, MMP14, SMAP2, SBF1, ATAD3A, POLR1A, MCM3AP, AFAP1L2, CLCN6, INTS1, MXRA8, POM121, ATP10A, WNK1, TMC8, NUDT17, IL27RA, ELFN2, RAD54L2, HDC, PLD3, ZFAT, PPARA, CELSR1, NEURL1, TBCD, GSPT1, PCDH1, PSMD3, TGFBI, CDRT4, PCNT, DCAF12, KDM2B, DMWD, GFI1B, ADD2, SLAMF8, MYO1A, MTA1, RBM38, MAPKBP1, CMKLR1, GPR157, GP1BA, CIITA, GABRR2, POLD2, ANO9, KLF4, SF3B3, LZTS3, PAPLN, FAM168B, PSEN2, SMOX, SLC39A14, NDRG2, TFAP4, ZC3H12D, TBC1D8, PRSS41, ACOT11, SOCS7, TRPM2, BMP8B, MCOLN1, TCF7, TAF1C, FNBP1, SLFN14, ADGRG1, GNG8, FZD2, FZD1, NPFF, IFT140, OPA3, MERTK, GNAZ, SLC7A6, TNFRSF13C, GCAT, SGSM1, ENTPD5, FLNB, FOXO4, CORO2B, BIN1, MAP4K1, H2BC9, CLEC11A, PPFIA3, UBAP1L, AMIGO2, HNRNPAB, ALDH18A1, THRA, KCNN4, FBXO41, BCAM, JMJD8, SEMA7A, FSD1, FCGBP, SLC38A5, TPGS2, USP36, SLC38A12, BBOF1, SLC46A1, TNR, ZNF689, TTC12, GOT1, JAG2, CEACAM19, CLIP2, CRIM1, TBC1D9B, ARHGAP31, SPTBN1, PLCB3, SPINDOC, SLC26A11, GNA11, CRELD1, NAT10, STXBP1, DCAF4, XYLB, PTGER4
